Paper: PMC6915746
Gene lists read by software from the paper's tables and supplementary files (Rummagene). Names were converted to human gene symbols, whatever the organism studied; row order is not kept.

Column: 41392_2019_Article_95.nxml--Enzyme
Caption: specific histone residue mutations. One of the best-known examples of alterations in tumorigenesis is H**3**  Important enzymes or proteins that regulate histone methylation in cancerHistone methyltransferases (lysine): the writers for lysineSUV39KMT1AKMT1BKMT1CKMT1ESET1KMT2AKMT2BKMT2CKMT2DKMT2EKMT2FEZHEZH1EZH2SET2KMT3AWHSC1WHSC1L1RIZ (PRDM)PRDM1PRDM2PRDM3PRDM4PRDM5PRDM9PRDM14PRDM16SMYDKMT3CKMT3ESMYD4OthersDOT1LSET8SUV4-20H2SetD6SET7/9Histone methyltransferases (arginine): the writers for argininePRMT1PRMT2PRMT4PRMT5PRMT6PRMT7PRMT8PRMT9Methyl-histone recognition proteins: the readersChromodomainHP1Chd1WD40 repeat domainWDR5MBT domainBPTFL3MBTL1ING2BHC80Tudor domainsJMJD2AKDMs: the erasersKDM1KDM1AKDM1BKDM2/JHDM1KDM2AKDM2BKDM3/JHDM2/JMJD1KDM3AKDM3CKDM4/JHMD3/JMJD2KDM4AKDM4BKDM4CKMD4DKDM5/JARIDKDM5AKDM5BKDM5CKDM5DJARID2KDM6/UTKDM6AKDM6BKDM6CKDM7/PHFKDM7AKDM7CKDM7BJMJD5RSBN1JMJD6PADI4
Genes (27): CIITA, CLOCK, GTF3C1, HAT1, HDAC1, HDAC10, HDAC11, HDAC2, HDAC3, HDAC4, HDAC5, HDAC6, HDAC7, HDAC8, HDAC9, KAT2A, KAT2B, KAT5, KAT6A, KAT6B, KAT7, KAT8, NCOA1, NCOA2, NCOA3, OGA, TAF1

Column: 41392_2019_Article_95.nxml--Synonym
Genes (10): CIITA, KAT2A, KAT5, KAT6A, KAT6B, KAT7, KAT8, NCOA2, OGA, TAF1

Column: 41392_2019_Article_95.nxml--Enzymes
Genes (66): BPTF, CARM1, DOT1L, EHMT2, EZH1, EZH2, ING2, JARID2, JMJD1C, JMJD6, KDM1A, KDM1B, KDM2A, KDM2B, KDM3A, KDM4A, KDM4B, KDM4C, KDM5A, KDM5B, KDM5C, KDM5D, KDM6A, KDM6B, KDM7A, KDM8, KMT2A, KMT2B, KMT2C, KMT2D, KMT2E, KMT5A, L3MBTL1, MECOM, NSD2, NSD3, PADI4, PHF2, PHF21A, PHF8, PRDM1, PRDM14, PRDM16, PRDM2, PRDM4, PRDM5, PRDM9, PRMT1, PRMT2, PRMT5, PRMT6, PRMT7, PRMT8, PRMT9, RSBN1, SETD1A, SETD2, SETD7, SETDB1, SMYD2, SMYD3, SMYD4, SUV39H1, SUV39H2, UTY, WDR5
